Paper: PMC12260640
Source: Rummagene, which extracts columns of genes from supplementary tables. Genes are given as human symbols even where the study used another organism, and not in the table's order.

Column: cmh-2024-1163-Supplementary-Table-5.pdf-0-MYL12A
Genes (26): ACTBL2, AIF1L, AMOT, CAPZA2, CLTC, CNBP, COP1, DNAJB6, EFHD1, GNAI1, GNAI2, GNAI3, GNB1, GNB2, HSP90AB1, JUP, LIMA1, LYN, POTEF, SPTAN1, TPM2, TUBA1A, TUBA1C, WDR77, YARS2, YES1

Column: cmh-2024-1163-Supplementary-Table-5.pdf-0-UBA52
Genes (25): ACTN4, AGPAT1, ARPC3, CD55, CD59, DDA1, EIF4A1, FLOT2, GNAS, H1-3, IRS4, LRRFIP1, MACROH2A1, MYO5B, RAB35, RPL6, SNAP23, SPTBN1, TMOD2, UNC45A, VCP, WDR26, YWHAE, YWHAZ, ZC3H11A

Column: cmh-2024-1163-Supplementary-Table-5.pdf-0-AIFM1
Genes (25): ACTR2, CCT6A, CORO1C, DNAJA1, GAPDH, GNA11, GNAO1, GNG12, KARS1, KPNA2, KPRP, MLF2, MOXD1, NAP1L1, NEXN, PARN, PLS3, PSMD14, RCN2, RP2, RPL24, RPS5, TRIM28, ULBP2, WDR6

Column: cmh-2024-1163-Supplementary-Table-5.pdf-0-MARCKSL1
Genes (25): ACTR3C, ATP5F1B, CCDC102A, CFAP54, CSNK1G3, EFCAB7, EMD, H2AC1, ILF2, KBTBD3, LDHB, MYO18A, NF2, PACSIN3, PCBP2, PRDX4, PRNP, PSMD7, RPL21, RPS14, RRAS2, TRAP1, TRIM21, XRCC5, YBX1

Column: cmh-2024-1163-Supplementary-Table-5.pdf-0-GAS2L3
Genes (25): ARPC2, ATAD3B, C1QBP, CALML5, CCT3, CKB, DNAJC7, GSN, KPNB1, NPM1, PAICS, PERP, PEX5, RACK1, RAPGEF6, RBAK, RPL12, RPL18A, RPL27A, RPL5, RPS13, SSBP1, TCP1, TIAL1, UBTD1

Column: cmh-2024-1163-Supplementary-Table-5.pdf-0-CNTNAP4
Genes (25): ARPC4, ARPC5L, CDKN2A, CHCHD3, COIL, CYP2C18, DET1, FAM184B, HNRNPA1L2, HSPH1, IMMT, LDHA, LGALS3BP, PPP2R1A, PSMA4, PSMB3, PSMB5, PSMC3, PSMC5, PSMD2, RPL37A, RPSA, SPICE1, TUBA4B, XPNPEP3

Column: cmh-2024-1163-Supplementary-Table-5.pdf-0-GNAZ
Genes (25): CCNY, CCT5, DRC4, DSG2, FLOT1, FMNL2, KIF2B, MAN2B2, MAZ, NTPCR, PGAM5, PSMA6, PSMB4, PSMD6, RBBP7, RPL34, RPL35A, RPLP1, RPS12, RPS2, RPS23, RPS27L, SETX, SMOX, U2AF1L4
